Source: Rummagene, which extracts columns of genes from supplementary tables. Genes are given as human symbols even where the study used another organism, and not in the table's order.

Genes (6): SFRP2, LRP1, WNT3A, P2RX7, TBXT, TNFSF11
Column: 40510_2024_Article_521.nxml-Table_2-Gene

Genes (7): LRP1, LRP6, P2RX7, TNFSF11, TNFRSF11B, TBXT, WNT3A
Column: 40510_2024_Article_521.nxml-Table_3-Gene

Paper: PMC11162991
